Paper: PMC5847299
Source: Rummagene, which extracts columns of genes from supplementary tables. Genes are given as human symbols even where the study used another organism, and not in the table's order.

Column: pai-3-002.nxml--Unnamed_0
Caption: profiles associated with early and late clearance of HBsAg, namely CD158a/CD94/NKp30/CD161 and CD158a/KIR3DL1/NKp46/perforin, respectively (**Table 2**)  CD56dim NK-cell phenotype alteration in acute HBV and association with HBsAg ClearanceCD158aKIR3DL1NKG2ANKp46CD158bCD161PerforinNKG2DCD942B4NKp30TRAILCD160
Genes (9): NCR3, KLRD1, KIR2DS1, KLRK1, KIR3DL1, CD160, KLRB1, KLRC1, TNFSF10
